Paper: PMC11609711
Source: Rummagene, which extracts columns of genes from supplementary tables. Genes are given as human symbols even where the study used another organism, and not in the table's order.

Column: alm-45-1-53.nxml-Table_2-Identified_partner_gene
Genes (5): PRRX1, HOXC11, HOXA9, PSIP1, DDX10
